Gene lists read by software from the paper's tables and supplementary files (Rummagene). Names were converted to human gene symbols, whatever the organism studied; row order is not kept.

Genes (5): EGR1, RBL2, SMARCA4, STAT1, TFAP2C
Column: mmr-25-06-12714.nxml--TF
Caption: revealing five different TFs: EGR1, SMARCA4, TFAP2C, STAT1, and RBL2. These are listed in **Table III**  Summary of TFsEGR1RBL2SMARCA4STAT1TFAP2C

Paper: PMC9052000
